Gene lists read by software from the paper's tables and supplementary files (Rummagene). Names were converted to human gene symbols, whatever the organism studied; row order is not kept.

Genes (315): AASS, ABCC9, ACBD7, ACTB, ACTG1, ADRA1A, AFMID, AIF1L, AKIP1, ALCAM, AMD1, ANKRD36, AP1S3, APOD, ARHGAP1, ARL6IP5, ATF3, ATG12, ATP1B1, ATP5MC2, B2M, BCL6, BEX4, BTF3, C1GALT1, CABP4, CALCOCO2, CALM2, CAPN3, CAVIN1, CBR1, CCDC142, CCL5, CD22, CD9, CDK5RAP3, CDKN1C, CEP41, CERCAM, CES4A, CFL1, CFL2, CFLAR, CHCHD2, CHRAC1, CHRNB1, CIRBP, CLDND1, CNBP, CNDP1, COA4, COL16A1, COL4A5, COX4I1, COX5B, COX7C, CPNE1, CREG1, CRX, CRYAB, CSRP1, DAND5, DAZAP2, DBNDD2, DDX18, DDX51, DFFB, DNAJB1, DNAJC22, DYNLL1, EDF1, EFS, EID1, EIF1, EIF4G2, ELOVL1, EMP2, EPPIN, ERMN, EVI2A, EXD1, FAM217B, FBLIM1, FBXO27, FBXO6, FEZ1, FGF5, FKBP14, FOSB, FTH1, GABARAP, GABARAPL2, GAPDH, GATD1, GLDN, GLIPR1L2, GLIPR2, GLTP, GLUL, GNE, GPRC5B, GPX4, GRHPR, GSG1, H3-3B, HMGB1, HMGN2, HNRNPA0, HSP90AA1, HSPA2, HSPA8, HSPE1, HTRA4, IAPP, IFIT3, IFNLR1, INMT, IP6K3, IRAK4, IRF1, IRGQ, JUND, KCNMB4, KIF18B, KLK6, KLRD1, L1TD1, L2HGDH, LAIR1, LAMP2, LDHB, LDOC1, LEPR, LGALS3BP, LGR5, LHPP, LRP2, LRRC47, LRRC57, LRRN4CL, LYRM7, MAB21L3, MARCKSL1, MARVELD3, MCFD2, MEFV, METTL21A, MID1IP1, MIF, MORF4L1, MREG, MRFAP1, MRI1, MRPS16, MS4A10, MTFMT, MTIF3, MXRA7, MYL6, MYO10, NDRG2, NDUFAF3, NDUFS7, NEK5, NHERF1, NME6, NMNAT1, NOL9, NSL1, NUCKS1, NXN, ODF2L, OPHN1, ORAI2, PAFAH1B2, PDE4C, PDE6A, PDE6B, PEBP1, PEX13, PGAM5, PHAX, PIGH, PIGX, PLAAT3, PLLP, PMP22, PNPO, POGLUT3, POLR2I, POU5F1, PPIA, PPIE, PPP1R14A, PRDX1, PRNP, PRR11, PSAP, PSMA7, PSMB6, PTGDS, PTGES3, PTMA, PXMP4, QDPR, QPCTL, RAB27A, RAB40B, RAB42, RACK1, RGCC, RHOA, RHOB, RNASE1, RNF125, RNH1, ROGDI, RPL10, RPL15, RPL19, RPL23A, RPL26, RPL28, RPL29, RPL3, RPL30, RPL35, RPL37A, RPL39, RPL41, RPL5, RPL7, RPL7A, RPL9, RPLP0, RPLP1, RPS11, RPS13, RPS14, RPS15, RPS17, RPS2, RPS25, RPS26, RPS27, RPS27A, RPS3, RPS5, RPS6, RPS8, RPS9, RUNDC1, S100B, S1PR2, SCAMP4, SCAND1, SEC22C, SELENOP, SELENOW, SEMA3B, SERINC1, SHISA9, SHROOM4, SIX4, SKA1, SLC31A2, SLC35E3, SLC45A3, SLITRK1, SOD1, SPC25, SPCS3, SPOCK3, SPP1, SRP14, SRP9, STMN1, SUMO2, SUN2, SYNGR2, SYVN1, TADA3, TBCB, TERF2IP, TIPE1, TIPE3, TLCD2, TLCD5, TMBIM6, TMEM144, TMEM212, TMSB4X, TOB1, TPPP3, TSPO, TTL, TUBA1A, TUBA1B, TUBG2, UBB, UBE2D4, UTP23, VAMP3, VSIG1, WASHC1, WDR45, WDR55, WDR6, WSB1, XKR9, YWHAE, ZBTB8A, ZC3H12D, ZDHHC11, ZFP36L2
Column: 42003_2026_10556_MOESM3_ESM.xlsx-DEG_cancer_oligo_vs_normal_olig-Column1_1

Genes (400): ABCC9, ACBD7, ACTB, ACTG1, ADAMTS1, AFMID, AIF1L, ALDOA, AMD1, AMPD3, ANXA5, AP1S3, APOD, ARHGAP1, ARHGAP22, ARPC3, ARPC5, ATP1B1, ATP5F1E, ATP5MC2, ATP5PO, ATP6V0B, ATP6V1E1, B2M, BBS2, BEX3, BSG, BTF3, C1D, CABP4, CALM2, CALR, CAPN3, CBR1, CCL5, CD47, CD63, CD9, CELSR2, CEP41, CERCAM, CFL1, CFL2, CFLAR, CHCHD2, CHRNB1, CIAO2B, CIRBP, CLDND1, CNBP, CNDP1, CNPY2, CNTNAP4, COL18A1, COL4A5, COX4I1, COX5A, COX5B, COX6A1, COX7C, COXFA4, CPNE2, CRX, CRYAB, CSRP1, CTSC, CTSD, CTTN, CUEDC2, CXADR, CYB5R3, DAND5, DAZAP2, DBNDD2, DNAJC22, DPYSL5, DSTN, DYNLL1, DYNLRB1, EDF1, EEF1A1, EEF1D, EEF1G, EFHD1, EID1, EIF1, EIF3G, EIF4A1, EIF4A2, EIF4G2, EIF5, ELOB, ELOVL1, EMP2, ENO1, EPPIN, ERMN, EVI2A, FAU, FBXO6, FEZ1, FIS1, FLNC, FLRT1, FMNL3, FOLH1, FOS, FTH1, GABARAP, GABARAPL2, GAPDH, GDI2, GET1, GLTP, GLUL, GORASP1, GPAT2, GPRC5B, GPX4, GRHPR, GSG1, GUK1, H2AX, H3-3B, HBEGF, HIGD1A, HINT1, HMGB1, HMGN2, HNRNPA0, HNRNPA1, HOGA1, HPN, HSDL2, HSP90AA1, HSP90B1, HSPA2, HSPA8, IGSF8, INMT, IRAK4, ITM2B, JUND, KIF18B, KLK6, KLRD1, L1TD1, L2HGDH, LACC1, LAIR1, LAMP2, LDHB, LEPR, LGALS3BP, LHPP, LMNA, LURAP1, LYRM7, MAP1LC3B, MARCKSL1, MEFV, METTL21A, MGST3, MIF, MORF4L1, MPC1, MRFAP1, MTCH1, MYL6, MYLK, NACA, NASP, NCOA4, NDUFA1, NDUFA11, NDUFA13, NDUFAF3, NDUFB2, NDUFB6, NDUFB8, NDUFB9, NDUFC2, NDUFS7, NECAB1, NELFE, NFKBIA, NLRP12, NME6, NMNAT1, NOL9, NPM1, NSL1, NUCKS1, NUCLEOLIN, NUP43, NXN, OAT, ODF2L, OMG, ORAI2, ORC4, PACC1, PADI2, PAFAH1B2, PAQR4, PDE4C, PDE6B, PEBP1, PEG10, PET117, PFDN5, PFKL, PFN1, PGK1, PGRMC1, PLA2G12A, PLAAT3, PLLP, PMF1, PMP22, POLR2I, POLR2L, POPDC1, POU5F1, PPA1, PPIA, PPP1R14A, PRDX1, PRNP, PRR11, PSAP, PSMA7, PSMB4, PSMB5, PSMB6, PSME1, PSRC1, PTGES3, PTMA, PXMP4, QPCTL, RAB40B, RAB42, RAB5C, RABAC1, RACK1, RASSF4, RBM14, RBM19, RER1, RGCC, RHOA, RHOB, RNASE1, RNASEK, RNF125, RNH1, ROGDI, RPL10, RPL10A, RPL11, RPL12, RPL15, RPL17, RPL18, RPL18A, RPL19, RPL23, RPL23A, RPL26, RPL27, RPL28, RPL29, RPL3, RPL30, RPL31, RPL32, RPL34, RPL35, RPL37A, RPL38, RPL4, RPL41, RPL5, RPL6, RPL7, RPL7A, RPL8, RPL9, RPLP0, RPLP1, RPLP2, RPS11, RPS12, RPS13, RPS14, RPS15, RPS15A, RPS16, RPS18, RPS19, RPS2, RPS20, RPS23, RPS25, RPS26, RPS27, RPS27A, RPS27L, RPS28, RPS3, RPS4X, RPS5, RPS6, RPS8, RPS9, RPSA, RTF2, S100B, S1PR2, SBDS, SCHIP1, SCRG1, SELENOP, SELENOT, SELENOW, SEMA3B, SERINC1, SERINC3, SERPINI1, SH3BGRL3, SHROOM4, SLC22A15, SLC25A5, SLC31A2, SLC37A2, SLC44A2, SLITRK2, SMAD9, SNRPE, SNURF, SOD1, SPARC, SPATS2L, SPC25, SPCS1, SPCS2, SPOCK3, SPP1, SRP14, SRP9, ST13, STMN1, SUMO2, SUN2, SYNGR2, TBCB, TECR, TERF2IP, TIPE1, TLCD2, TLCD5, TMBIM6, TMED10, TMEM125, TMEM144, TMEM212, TMEM230, TMEM59, TMSB4X, TOB1, TOMM20, TPPP3, TPT1, TRPV1, TTL, TUBA1A, TUBA1B, TUFM, UBA52, UBB, UBC, UBL5, UBXN1, UQCRB, USH1C, UTP23, VAMP3, VSIG1, VSTM4, WBP2, WDR45, WSB1, YWHAE, ZBED5, ZBTB3, ZBTB4, ZBTB8A, ZC3H12D, ZDHHC11
Column: 42003_2026_10556_MOESM4_ESM.xlsx-DEG_cancer_oligo_vs_normal_olig-Column1_1

Genes (429): AARS1, AASDHPPT, ABCF1, ABCF2, ACAT2, ACLY, ACO1, ACOT7, ACTC1, ACTG1, ACTL6A, ACTR1A, ADAM10, ADAMTS4, AHCY, AIMP2, AKR1B1, AKR1C3, ALB, ALDOA, ANXA1, ANXA5, ANXA6, APEX1, APMAP, APOE, APRT, ASNS, ATIC, ATP1A1, ATP1A2, ATP6V1A, ATP6V1B2, B2M, BANF1, BAZ1B, BCAN, BLVRA, BSG, CAD, CALR, CANX, CCAR2, CCT2, CCT3, CCT4, CCT5, CCT6A, CCT7, CCT8, CD151, CD59, CD81, CD9, CDC42, CDK1, CFAP69, CFL1, CHD4, CKB, CLTC, CLU, CMTR1, CNP, COASY, COPA, COPB1, COPG2, CORO1C, CSE1L, CSNK2A1, CSPG4, CTNNA1, CTNNB1, CTPS1, CTSD, CYFIP1, DARS1, DCXR, DDOST, DDX1, DDX17, DDX21, DDX39A, DDX39B, DDX3X, DDX46, DDX5, DEFA3, DHX16, DHX9, DIP2B, DMBT1, DNAJA1, DNMT1, DPYSL2, DPYSL4, DST, DYNC1H1, DYNLL2, EEF1A2, EEF1D, EEF1G, EEF2, EFTUD2, EIF2A, EIF2S1, EIF2S3, EIF3A, EIF3B, EIF3E, EIF3F, EIF3I, EIF4A1, EIF4A3, EIF5, ELANE, ENO1, EPHB3, EPRS1, ERP29, ESD, FAM120A, FAM120C, FARSA, FARSB, FASN, FEN1, FETUB, FGF2, FGFBP3, FKBP4, FLNA, FN3KRP, G3BP1, GAPDH, GART, GBA1, GCN1, GDI2, GFPT1, GMPS, GNAI2, GNB1, GNB2, GNL1, GPM6A, GPRC5B, GSTO1, GSTP1, H1-4, H2AC11, H2AC6, H2AX, H2AZ2, H2BC17, H2BC5, H3-3A, H3C1, H3C15, H4C1, HCFC1, HDAC2, HINT1, HMGB1, HNRNPA0, HNRNPA1, HNRNPA2B1, HNRNPA3, HNRNPD, HNRNPF, HNRNPH1, HNRNPH2, HNRNPH3, HNRNPK, HNRNPL, HNRNPR, HNRNPUL2, HSP90AA1, HSP90AB1, HSP90B1, HSPA1B, HSPA4, HSPA5, HSPA8, HSPB1, HTRA1, IGF2R, IGFBP2, IGFBP5, IGSF8, IMPDH2, INS, IPO7, ITGB1, KHDRBS1, KIF5B, KPNA2, KPNB1, KRAS, L3HYPDH, LARS1, LCN1, LCN15, LDHB, LGALS3BP, LLGL1, LRRC47, LSAMP, LTF, LYZ, M6PR, MACROH2A1, MAPK3, MARCKS, MARCKSL1, MATR3, MCM2, MCM3, MCM5, MCM7, MFGE8, MIF, MPO, MPST, MTA2, MTHFD1, MUC5B, MYEF2, MYH14, NAA15, NAGK, NANS, NAP1L1, NARS1, NCAN, NCBP1, NIT2, NMT1, NONO, NPM1, NQO1, NSF, NSUN2, OGT, P4HB, PA2G4, PAPSS1, PARP1, PCDHGC3, PCNA, PDCD6IP, PDIA3, PDIA4, PFAS, PFKL, PFKP, PFN1, PGAM1, PGD, PGK1, PHGDH, PIGR, PIP, PKM, PLP1, PMVK, PPIA, PPIB, PPP1CC, PPP2CB, PPP2R1A, PPP2R2A, PRDX2, PRDX4, PRKAR1A, PRKDC, PRPF19, PRPF8, PRPS1, PRTN3, PSAT1, PSMC2, PSMC3, PSMC4, PSMC5, PSMC6, PSMD1, PSMD11, PSMD12, PSMD13, PSMD2, PSMD3, PSMD7, PYGB, QDPR, QKI, RAB10, RAB1A, RAB1B, RAB5C, RAB7A, RAB8B, RAC1, RACK1, RAN, RARS1, RCC2, RDX, RHOA, RPL10, RPL10A, RPL11, RPL13, RPL13A, RPL14, RPL15, RPL17, RPL18, RPL18A, RPL19, RPL21, RPL22, RPL23, RPL24, RPL26, RPL27, RPL27A, RPL3, RPL30, RPL32, RPL35A, RPL36A, RPL37A, RPL4, RPL5, RPL6, RPL7, RPL7A, RPL8, RPL9, RPLP0, RPN1, RPS10, RPS11, RPS13, RPS14, RPS15A, RPS16, RPS17, RPS18, RPS2, RPS20, RPS23, RPS26, RPS27, RPS27A, RPS3, RPS3A, RPS4X, RPS4Y1, RPS5, RPS6, RPS7, RPS8, RPS9, RPSA, RRM1, RSL1D1, RTCB, RTN4, RUVBL1, RUVBL2, S100A9, SDCBP, SERINC5, SF3B1, SF3B3, SHMT1, SHMT2, SHPK, SLC3A2, SLC44A1, SLIT1, SLPI, SMARCA5, SMC4, SND1, SNRNP200, SRI, SRM, SRRT, SRSF3, SUPT16H, SYNCRIP, TALDO1, TARDBP, TBCD, TCP1, TF, TFRC, THY1, TNPO3, TOP1, TOP2A, TPI1, TRIM28, TUBA1A, TUBA1B, TUBB, TUBB2B, TUBB3, TUBB4A, TUBB4B, TUBG1, U2AF1, UBA1, UPF1, VARS1, VAT1, VCP, VIM, VPS4A, WDR82, XPO1, XRCC5, XRCC6, YES1, YWHAQ
Column: 42003_2026_10556_MOESM6_ESM.xlsx-Analysis_minimum_2_replicates-Unnamed_1

Paper: PMC13677728
